Paper: PMC2762112
Source: Rummagene, which extracts columns of genes from supplementary tables. Genes are given as human symbols even where the study used another organism, and not in the table's order.

Column: v1.xml-Table_1-Monocyte_subsets
Genes (10): CCR1 CCR2 CCR7 CX3CR1 CXCR1 CXCR2 CXCR4 ITGA1 SELL SELPLG
